Paper: PMC11145380
Source: Rummagene, which extracts columns of genes from supplementary tables. Genes are given as human symbols even where the study used another organism, and not in the table's order.

Column: main.nxml-Table_2-Gene_names
Genes (6): BCR DNMT3A FLT3 KIT NRAS PTPN11
